Paper: PMC4074570
Source: Rummagene, which extracts columns of genes from supplementary tables. Genes are given as human symbols even where the study used another organism, and not in the table's order.

Column: v1.xml-Table_1-Substrate_receptor
Genes (8): CUL1 CUL2 CUL3 CUL5 CUL7 FBXL2 FBXO2 FBXO8
